Paper: PMC10250317
Source: Rummagene, which extracts columns of genes from supplementary tables. Genes are given as human symbols even where the study used another organism, and not in the table's order.

Column: 41467_2023_38659_MOESM8_ESM.pdf-2-Unnamed_5
Caption: Supplementary Table **17**  Incorrect Supplementary Information
Genes (14): ABCB11, APOE, APOL3, COBLL1, CPS1, EFNA1, ERLIN1, FTO, HKDC1, PANX1, TARS2, TM6SF2, ZNF251, ZNF827

Column: 41467_2023_38659_MOESM8_ESM.pdf-3-Nearest
Caption: Supplementary Table **17**  Incorrect Supplementary Information
Genes (14): ABO, APOL3, ARHGEF19, CDH8, ERLIN1, HKDC1, HLA-DQA1, IL1RN, MFHAS1, PDE4B, PXK, SLC39A12, TM6SF2, ZPR1

Column: 41467_2023_38659_MOESM8_ESM.pdf-4-Nearest
Caption: Supplementary Table **17**  Incorrect Supplementary Information
Genes (20): ABHD12, ABO, ALPL, APOC1, DHRS9, FADS2, FERRY3, GCKR, HNF1A, IFITM5, MBOAT7, NYNRIN, PINX1, POU5F1B, REEP3, SP7, TM6SF2, TMPRSS11E, TNKS, ZFHX3

Column: 41467_2023_38659_MOESM8_ESM.pdf-7-Nearest; 41467_2023_38659_MOESM4_ESM.pdf-9-Unnamed_9
Caption: Supplementary Table **17**  Incorrect Supplementary Information
Genes (7): AKNA, DYNLRB2, EFNA1, HKDC1, LRATD2, OSGIN1, ZNF827

Column: 41467_2023_38659_MOESM8_ESM.pdf-8-Nearest
Caption: Supplementary Table **17**  Incorrect Supplementary Information
Genes (5): EFNA1, HKDC1, SHROOM3, TMEM150B, ZPR1

Column: 41467_2023_38659_MOESM8_ESM.pdf-9-Nearest
Caption: Supplementary Table **17**  Incorrect Supplementary Information
Genes (8): ABHD12, ABO, CETN3, LRATD2, NTN5, SLC17A1, TM6SF2, TMPRSS11E

Column: 41467_2023_38659_MOESM4_ESM.pdf-5-Nearest
Caption: from the original figure. These mistakes were due to underlying errors in Supplementary Table **17**  Updated Supplementary Information
Genes (20): ABHD12, ABO, ADH6, ALPL, APOC1, CDA, DHRS9, FADS2, GCKR, HNF1A, IFITM5, LIPC, MBOAT7, NYNRIN, PINX1, POU5F1, PPP1R3A, REEP3, TM6SF2, ZFHX3
